Paper: PMC11973031 (part 2 of 3)
Gene lists read by software from the paper's tables and supplementary files (Rummagene). Names were converted to human gene symbols, whatever the organism studied; row order is not kept.

Column: 18_2025_5677_MOESM2_ESM.xlsx-figS3A-Supplemental_Table_Cluster_genes_of_pseudotime_heatmap_related_to_Fig_S3A
Genes (2485): ALG14, PCK2, LRSAM1, PLG, ADRM1, RPS29, NDUFB6, SNRPG, HIGD2A, PON1, CCL14, KCNK1, TIMM44, DCTN2, MRPS16, CCDC124, ANKRD36, ACADM, CDKN2A, TRMT112, ACSL1, GSTO1, FOXP1, RPL7A, CDK2AP2, HMOX2, DUS1L, USP25, RPL23A, IDNK, CGNL1, CKS1B, ATP5F1C, DLG2, GLUL, PSME4, CHMP3, PFDN2, SLC22A7, MMP24OS, PLEKHA7, CXXC5, SHC2, NDUFS7, DYNLT1, MCTS1, TMA7, IKZF3, RAB27A, FDX1, GET1, HINT1, CAV1, SLC30A10, RACK1, UBA52, LAMTOR1, CLPP, GM2A, SLC6A8, SAYSD1, SPCS3, NOPCHAP1, EIF2S2, SNRPD2, SAMM50, SPCS1, PTP4A1, GMPPB, BANF1, RPL19, MSRB2, SCGN, IRX3, RANBP1, SRGAP2B, SUCLG1, HLA-B, TACC2, CCDC107, UGT1A1, SLC37A1, ERCC1, TRIP6, ISOC2, ZBTB7C, BSG, PPCS, APEX1, CYP4F12, LLPH, SRP19, AK3, EIF4A1, TF, RPAIN, RAB40B, RNASET2, RAB32, CLIC3, ZFPL1, CYP27A1, FABP1, JTB, ARL6IP5, ALDOB, TOMM6, MARCKSL1, NDUFA8, RBMS3, ACAT1, SNX3, GPT, GRHPR, PTGDS, MYRF, PIH1D1, A4GALT, RNH1, NDUFA6, CD99, PCYT2, MRPL38, NRG4, TTC21B, STC1, SEC61G, CUX2, GRPEL1, SMIM19, CLDN2, ACAA2, EPB41L2, ARRDC3, EBPL, POLR2L, RBFOX2, CAT, IL1RAP, NDUFB4, SLC35D2, TENM2, TMED2, GARNL3, CDHR5, ECH1, ZNF581, ZNF226, PARK7, HSD17B10, VTN, COA8, ACO2, SMIM14, MT-CO2, SLC25A33, BAD, ART4, MRPL11, PPIC, TRANK1, BKGD, ANGPTL8, LEPR, CYB5B, MED13L, SCUBE2, MRPS11, PDK1, SRGAP2C, CAV2, ACADSB, NUDT2, RABAC1, ACP1, APRT, C1QTNF4, JAGN1, MGMT, SLC10A1, PGC, PGD, DCAF1, MAD1L1, COQ10B, GSTA2, MRPL18, S100A14, RPL31, EIF2D, MRPL27, PSMB3, DSEL, ATP5PF, CDKN1A, AMT, SUPT4H1, FAM204A, ENO1, COPE, PAWR, CFAP97, PSPH, TUBA1C, PSMD7, LAMTOR4, MNMIP1, ACAT2, ZBTB21, SELENOH, HECTD2, BSCL2, PLAG1, CDKN1C, SAPCD2, PDZD11, BFAR, ID2, DLEC1, ISG20, MGST3, PDZK1, TRAPPC4, ENSA, RPL36, LGALS8, SLC2A13, CYCS, SH3RF2, CHCHD3, VLDLR, MRPL9, MRPL34, CISD3, BLVRB, POMP, GFUS, CDA, STXBP5L, RTF2, APPL2, MRPL14, NOVA1, APOO, ZNF385B, DNAJC12, SLC7A2, ARF4, TXNRD1, ATP5F1B, CHCHD1, ABHD14B, KIF22, LRCH1, SRA1, TSC22D1, NEDD8, SEPHS2, MRPL54, STUB1, RPL10A, LSM7, ADGRG5, DCTN3, EIF3A, NMRAL1, CYB5R3, THRB, CILP, PFKP, DBI, USP2, RPS4Y1, MRPS26, COMMD9, TMEM160, SPTSSA, ATP1B1, NAP1L1, HAX1, IGF2BP2, AIF1L, RPL29, ATP6V1D, RPL24, TMED4, MVD, WDR75, TM4SF4, ZC3H12A, GABARAP, BET1L, C15orf40, PCK1, HSD17B1, KTN1, SYN3, ATP5MJ, AK6, FSTL1, RNF126, PLGRKT, MRPL52, RPL21, POLR2J, ATP5MG, KRT18, EIF3E, MLEC, ASL, FIGN, TAGLN, RPL5, BET1, MISP, OOEP, TIMM10, NEU1, SLIRP, MRPL37, BTD, GNPTG, CSNK2B, SURF4, VPS25, SERPINA1, MTBP, PCBD1, PAQR8, RAB13, SGK1, EMC4, RPL22L1, RELL1, PRODH2, MRPS17, GTF3A, LAGE3, FYB2, TMUB1, TXN2, TMEM258, IFI30, INPP4A, SDHAF2, TCF7L1, IGBP1, UQCC2, ZNF491, LRRC28, RANGRF, SLC41A2, MAOA, PCMT1, PHGDH, RPS13, COBLL1, DDC, BAIAP2L1, TSPAN8, EPM2AIP1, PHB2, AIG1, CREB3L1, MRPS25, GNG4, CD68, ZFYVE26, IDH2, MEA1, TMSB10, TALDO1, RPS27, ELF2, DENND2B, FGF13, SNCG, PSMA5, CIAO2B, TNS1, MTUS1, TATDN1, TXNDC17, BAZ2B, DYNLL1, SSBP1, RLIG1, RPS6KA2, MRPL55, POLR3K, AMBP, RPLP1, CYP17A1, ANP32B, CX3CL1, FGG, SLC23A3, DENR, ATP5F1D, SPAG16, EIF6, CYP3A7, LYRM4, C18orf32, HLA-A, FAM107B, TRIP12, CCDC141, EML6, G6PD, ALB, SMIM3, RPL36AL, BBLN, SLCO3A1, DNAJC8, SRPK1, CRYM, DOP1B, ATP5MC3, RTF1, MAGI2, MLF2, STARD10, NHERF1, LSS, RWDD1, VDAC2, KCNT2, RDH12, PRR15L, CCT3, TMEM219, CINP, HEXIM1, NNMT, HAGHL, USE1, CARD8, PRELID1, VWCE, TRIB3, RPL41, PPA2, TNFAIP8, FRMD6, ARL1, METRN, TFCP2L1, MAN1A2, DHCR7, UBE2L3, QSOX1, SRP72, JUNB, PHLDA2, CASP4, ARFIP2, PTPRD, ETHE1, PPP3R1, EEF1A1, CDKN2C, CPEB4, PSMC3, ATP6V0C, C3orf85, ITGA6, ANG, DUT, ZNF429, TUBB4A, PEMT, IL12RB2, TPM3, POFUT4, AVPI1, TMSB4X, SPAG7, RPS20, DPYD, OXLD1, KBTBD4, ASPA, TPGS2, MTCH2, RPS10, SEC62, ERP29, GRID2, CTSB, ITGAE, LCN2, UXT, CES2, HMGCS1, CFAP68, RORC, RPS9, RSL24D1, TIMM8A, TMEM156, B2M, PSAPL1, PDE9A, ZNF431, TMEM123, RCN2, LOX, ANKRD39, OSTC, OXER1, RPL13A, PTPN13, MLLT11, POLR1D, NAPA, ZMYM2, NDUFA2, PIGP, CLNS1A, TIMM8B, GNG10, UBE2M, HOXA10, SMLR1, RAPGEF2, PFN1, MT-ND5, PAIP2, SNRPE, CABIN1, XKR6, TMA16, UTS2B, RDH16, TM7SF2, ACADS, ACVR2A, CACNA2D1, SLC25A39, CHCHD10, CCDC146, NDUFA1, PTMS, LRFN2, PSMD8, SHLD2, CALM3, SHC1, BACC1, PANK1, TRIR, IFITM3, NQO2, CD109, AGFG1, ECI1, CEBPA, ZNF91, NPR1, FHL2, ZC3H15, NDUFA12, GPR137C, GTF2A2, ZDHHC24, DPM2, NEDD4L, IGF1R, MRPL58, PGRMC1, TIMP1, PIN1, BAG1, COX17, BTF3, PSENEN, EIF5A, FMC1, QPRT, NDUFB10, SPCS2, POLR2K, ACOT2, PTGR1, RGL3, LMAN2, KLC1, HDGF, PSMG3, TXNL1, PEBP1, ARL2, NME3, LACTB2, SPPL2B, AMD1, SLC25A3, RPS23, CERS2, USP16, RPS3A, CCL20, SHBG, FZD5, NDUFA13, HMGB3, FOXO3, SECTM1, SNRNP200, CAMTA1, NDUFV3, CLDN7, DECR2, PPP2R3A, PTRHD1, NR3C2, GLTPD2, PIM3, METAP2, EEF1G, GSTA1, FOXO1, NAA38, TRAPPC6A, DCXR, RNF181, CEP112, SP3, DLGAP4, SLC39A14, RPS17, UGT2B15, KCNJ8, DAP3, RPL3, SNF8, GPS2, TOMM7, MTX2, PSMB6, TGS1, NAALADL2, SRM, VKORC1, PTMA, TSR3, GBP2, GNPDA1, ERLEC1, PLCB1, MRPL43, SYNGR2, CHP1, MRPL36, MT-ND4, FBXO21, PPP4C, RHEB, RPP25, MRPL40, ARLN, FAM162A, ETFB, CDKL5, IDI1, ZNF43, MSMO1, SEC11A, H2BC21, NYNRIN, LGALS4, RPL23, CORO1B, RPS11, DECR1, TSPAN3, PSMA3, SPG21, MGAT4B, DAB2, SRP9, DAD1, CXCL1, CYP2D6, RNASEH2C, ZDHHC4, GFER, HM13, HOXB2, PRKRA, TMOD1, RNF215, PECR, RPL22, H2AC6, TRAM1, UFC1, TMED9, XYLB, S100A13, SORCS2, PBXIP1, PRKD3, YIF1A, PFDN5, ECHDC1, UXS1, HYAL1, GADD45G, HERC2, RPL36A, PAPOLA, CD59, MYL12A, MRPL22, TMEM223, GREM2, STAU1, TSHZ2, MECOM, DDOST, SEMA6A, METTL9, ADH6, NPM1, ZFP36L2, HOXC10, SIRT2, CASP7, PDHB, RTL8A, EIF3F, KDELR2, MCUR1, ASAH1, LTAP1, RER1, HDDC2, PLPP2, RGN, EDF1, TMX2, MAP1LC3A, CTSV, TRAPPC2L, HSPB1, ADGRG2, ZNHIT1, PDCD2, RPL11, FAM174C, PRDX4, MAGI1, PDE3B, RPL14, PID1, UBE2H, RTRAF, TCTA, SQSTM1, ST6GALNAC4, TCEAL8, SSNA1, MZT2B, B4GALT1, PMVK, MZT2A, DNPH1, NDUFC1, ABCC5, SOD1, CIDEB, GLIS3, BOLA3, TAT, TRIM54, SIGMAR1, GSTA4, SELENOF, CDK17, UBXN1, RPL35, NDUFA11, HYI, SOX4, MRPL51, ARSL, CLEC2D, ERO1A, COX6C, MDH2, ENKUR, COQ4, GPD1, ARID3A, MT-ND3, CNN2, YBX1, ACVR1, ERI3, SERPINB9, MRPL24, PKD1, MRPL15, PSMA7, RAPGEF4, SNU13, MDK, C2CD2, HEXB, TIA1, MGLL, VWA2, COPRS, CSTB, SLC38A5, SNAPIN, ARPC4, ASPDH, SH3BGRL3, ZMIZ1, SEM1, PIK3R1, UQCRC2, NEB, PRR13, DRAM2, RPL34, AK2, MT1X, SRRM1, ITSN1, VSNL1, MRPS18B, PRRC2C, PSMB10, DUSP4, BPHL, PGRMC2, UBL5, MTHFS, TRAPPC1, RBFA, NR2F1, RPL37A, PLXNC1, NUDT22, APOA4, FZD3, C8orf82, KIDINS220, MRPL23, C9orf78, ARPC2, CALML4, DNAJB9, SMIM24, TSEN34, UGT2B10, CHCHD5, SERPIND1, PPP1R1C, RHOA, RPS24, SYT7, DEPTOR, FMOD, RPL10, BRD3, EPDR1, MAPT, MPV17, PUF60, DKK3, PDZRN3, PARD3, PSMC4, GAMT, CAPN9, UGT2B7, SELENBP1, NDUFV1, DNM2, SIVA1, CFHR1, PDCD5, EMC6, CKS2, ATP6V1F, ROMO1, ANGPTL3, LIN28B, YWHAB, SERPINA6, SLC35B1, AGT, GCHFR, JUP, GAGE2A, RALYL, CIDEC, RPL9, MRPS34, GFOD2, LGALS2, MRPS24, IGFBP4, FGL1, PIK3IP1, KIF3C, ADH1B, ZSCAN18, CAPNS1, TMEM59, CARD11, ALX1, SH3BGRL, BCAR3, GLYCTK, ARHGAP26, NICOL1, TAF1D, MMAB, SLC16A3, CCDC167, COA5, MRPS15, MRPL47, ANXA3, PQBP1, ATOX1, ZNF730, ERGIC3, ZBED3, AKR1C1, MAMDC2, ATP5PD, FAM177A1, RPL27, NOP10, BEX1, RPL4, ENDOV, NUDCD2, ATG4B, RPS5, CRACR2B, ARF1, CDV3, MOV10, MDH1, DYNLRB1, MOGAT1, BLOC1S2, GAGE13, RPP21, ULK2, OXCT1, GLRX5, SLC27A5, SMDT1, POP7, ATP6V1G1, MVB12A, RPS15A, ARPC1A, ERRFI1, QDPR, COA3, NHSL3, SMIM7, PTK2B, PRMT2, MRPS22, EXOSC1, RHOBTB3, PPP1R16A, PLEKHM3, UQCRQ, SFT2D2, ZNF703, RBIS, FXYD3, PHPT1, SLC3A1, FAM50A, MRPS14, GK, LSM10, SAA1, HSBP1L1, TMEM50A, NSA2, SNRPA, GHITM, APOH, PDXK, RPL6, LY6E, KRCC1, NECAB1, KL, S100P, ATP6V1E1, TRAF3, TACO1, PLPP5, CSRP1, ACTB, NDUFB8, RAN, ATP13A4, PSMB2, CLTB, PTP4A2, GPX7, RFLNA, SLC40A1, HABP2, BCR, PROC, CENPX, AP2M1, LMO4, CCNI, BASP1, RIF1, CWC15, ZNF69, EEF1D, MALSU1, F12, MRPL32, STOML2, IFI35, ST3GAL5, CAPN2, F5, MUC13, TOX, HAND2, SUMO1, SDK1, GABARAPL2, TMCO1, RPL12, LEPROTL1, PDLIM2, NFATC2, TZMP1, PPIA, AKR1C2, VPS28, SLC44A2, SCD, PROCR, ANAPC11, CUL3, ARPC1B, SNRNP25, ZNF704, CACYBP, PDE4D, IMP4, SMIM31, NDUFA7, TCP1, RPS19, PSMC5, DOK5, KRT10, P4HB, CCT6A, ADI1, CD63, CXCL8, HSP90AB1, LARP7, RAB5C, RPF2, KXD1, PRDX1, ACLY, NFKB2, CA2, ST13, POLA1, ZNF737, REEP6, MRPL4, HMOX1, EIF1, SQLE, TIMM17A, SDHAF3, JPT1, PDHA1, VTI1B, CACHD1, PSMD9, VAT1, MCUB, FTL, HP, PARVB, CHMP2A, EIF3I, MRPS28, CMBL, LGALS3BP, ZMYND8, RSL1D1, H3-3B, SORL1, PIEZO2, COA4, MRPL41, MTIF3, PEX16, CYB561, PSMA2, INO80C, VCAM1, FMO5, FGFR1, SMURF2, MUC5AC, TIPRL, EPN2, TMEM14A, PLEKHO1, EME2, AHSG, LMAN1, SMUG1, MEAF6, UBE2V2, EID1, GSTK1, ACBD4, TOP1, COX7C, MPC2, ELOVL2, ATP5MF, RAD23A, NUDT14, ATP5ME, EMC3, NAXE, GPX4, PSMA4, CYSTM1, COPS6, TNFRSF12A, CYP3A5, BAX, AP3S1, PCSK6, EIF1B, COPS3, OCIAD2, BID, ATG3, ACAA1, PITPNC1, UCHL3, NDUFS4, PGLS, COMMD6, POLR1A, RPL15, COX14, SAT2, MAP2K2, MAP4K4, ECI2, SHANK2, PEF1, STRAP, ATP5F1E, DNAJC4, WDFY1, ENTPD2, VBP1, LSM5, SSR3, RNF5, NDUFB2, RNASE4, HSBP1, TMEM192, SARAF, ITIH4, PAFAH1B3, CHST15, SDHC, EIF5, ARPC3, SDHB, NHP2, ALDH3B1, PHF21A, CEP57, YBEY, PIK3R3, C22orf39, MLXIPL, LSM3, EI24, SNRPN, NIT1, SLC43A2, CCDC198, FKBP1A, PPP1R14B, C3, MAGOH, FOXG1, MSRB1, ACOT13, LGI4, HS3ST4, ZCRB1, VGLL3, MSMB, CNIH4, IGFBP2, CCL15, DDIT4L, DEK, OGA, C11orf86, CTSD, BTNL8, ZNF189, INSYN2A, HMGB1, CTDSPL, SLC67A1, LYRM1, KIAA1217, SLC37A4, SYT9, RHOF, P4HA1, MRPL33, CACNB4, PKIB, RPLP0, CDH2, NQO1, KPNA6, C1RL, ABCC9, DOCK4, TGFBR3, PPP1CA, UBB, LTBP1, SELENOM, ANGPTL4, RIC1, CLEC2B, ARMC10, GNB2, FUOM, ETNK2, ZNF625, CYP51A1, PTPN4, BTBD16, ELOB, CAMLG, SSR4, ADH5, RNF130, RBCK1, PROX1, CLDN4, C19orf53, SAT1, TANC1, ME1, SGMS1, MCRIP2, STOM, SLC25A4, MUSTN1, AK1, NPC2, EIF3G, PDCD6, FN1, DAPK2, PDCD4, CCSER1, TIMP3, PRDX3, ZNF511, ACTG1, MIF, TPM2, RAB34, COX7B, YIPF2, CFL1, COX7A2, WNK3, MORF4L1, ACSF2, SYBU, NCOA1, KDM5B, RCCD1, MEF2A, ATP5F1A, TRERF1, H2AZ1, CST3, SELENOT, AHCY, SERF2, TMBIM6, PRSS23, YWHAH, CAPZB, PDK2, ZNF274, CRTAP, ZBED11, COMMD4, EIF4EBP2, IAH1, RALBP1, DDAH2, SEMA3F, DGCR6L, EPAS1, NDUFAF3, RNF157, ABHD14A, C1QBP, RITA1, BBS9, CTH, HTATIP2, MCRIP1, PIGR, YWHAE, PET100, DPYS, CHID1, PLOD2, GCSH, NUDT5, THOC7, TTR, VAMP2, FOXP2, CIAO2A, CD81, RPS25, HSCB, ANXA5, MRPS7, PDLIM4, HINT2, SNRPD1, AKR7A3, PAICS, UBE2I, YEATS2, BRK1, ITPA, BLVRA, PSMD4, CAMK1, NAA10, CDK3, AMACR, COX7A2L, H4C3, TMEM208, DDT, BIRC3, GALK1, CITED4, PLLP, GRINA, EPS8, STEAP1B, TBC1D4, YIF1B, SPATS2L, FBL, G6PC1, ZNF580, ATP5MC2, MT-ND1, UROD, VAPA, MRPL12, SRPRB, RNF24, TMEM141, ATP6V0D1, ZNF814, S100A1, AASS, MRPS2, ZNF428, PAM16, PABPC1L, DDAH1, F11R, PDE3A, GGPS1, SDHD, TMED5, CRLS1, GSE1, MAST4, SRSF9, CNFN, PSMB4, TXNIP, PER1, ORM1, SAMTOR, C1R, FAHD1, COL6A1, SCOC, PLEKHA5, MCCC1, TST, SMIM32, RPL38, RPL30, SAP18, DUSP14, NANS, ALG5, FDX2, RPL18, LARP1, RPS19BP1, TOR3A, OXT, RPS4X, GTF3C6, SLC15A1, CBR1, RPS6, SET, NDUFAF4, TNK2, ACSS2, CD320, AKNA, CFHR2, TTLL5, MANBAL, NDUFS8, REEP5, SEC13, RBX1, FIS1, GGCX, FH, BUD31, RPSA, SYF2, RPS15, AURKAIP1, STK32C, PHGR1, TRAPPC5, SKP1, DOCK10, SLC25A18, PFKFB4, S100A6, ORAI3, GSTA3, IFT20, TIMM13, METTL5, AP1M2, RNF38, APOC3, NENF, GET3, LAMTOR2, WDR44, EIF3M, HMGA1, SLC2A4RG, MRTFA, NDUFB3, CMC1, NDRG1, AFF3, NUCKS1, EIF4EBP1, SKAP1, UGT2A3, ADGRA3, CCN2, GALT, RAB5IF, XTBD1, PAK1, CPVL, CDK2AP1, DUSP3, PGM1, UPP2, MPC1, LRPAP1, MXI1, RBM3, AVP, PRELID3B, SCNN1B, TMEM14C, CFD, CHMP4A, MRPS6, TUFM, TBCA, MOCS2, NAPEPLD, PRTG, SEC11C, BRD7, KANK1, ZNF395, TKT, LAMTOR5, RRM2, MTDH, SPAG4, ZFYVE21, TSPYL2, PRDX6, SLC25A13, NDUFB11, TMEM183A, C1orf115, FIBP, EGLN3, CALM1, ETFRF1, RPS18, CYB5D2, UBE2V1, HPD, RPS12, COX5A, CACNA1C, RPL18A, ASGR1, EIF2S3, GUK1, TMEM37, ROR1, SELENOS, SCRN2, FCHSD2, BLOC1S1, RNASEK, PEG10, ABRAXAS1, TTC36, VDAC3, TTC39A, PTGES3, ZNF503, AGPAT2, ZNF524, TMEM126A, HIKESHI, AP1S1, MYL6, DNAJC19, RPP25L, DRAP1, MAF1, HMGN2, FRG1, TCEAL4, NHERF2, DLK1, LDHB, H3-3A, POLR2E, ZFP30, NDUFS6, SDF4, PLAAT3, NDUFB5, RPS21, BABAM1, EIF1AY, NDUFB1, UROS, CPLX2, PELI1, RARRES2, UQCRC1, ISCU, FAT1, CTSE, ADIRF, SSU72, VPS54, WASHC3, SPRYD4, SEC61B, LCLAT1, MANSC1, LIPH, PTPMT1, MFGE8, PRXL2A, LRRC59, PLP2, TSPAN5, IER3IP1, CCDC59, WDR45B, TXNDC12, SLC25A6, EEF1B2, FDPS, ATP1B3, PDE10A, FADS2, HNRNPF, PSMB1, SCO2, MAP1LC3B, SPON1, PSMA6, ANXA2, ZNRD2, SPAG9, HNRNPA1, ICAM3, GAPDH, TFF2, MRFAP1, RALA, NR1I2, AFMID, SCARB1, COPS9, HHEX, PEBP4, SPSB1, IFI27, TM4SF5, RABL6, SKIC2, GLO1, ARL6IP1, HAGH, TNFAIP2, GNG5, PTPN12, MICOS10, ARL6IP4, NTMT1, PEPD, FBXO16, CXCL2, TP53INP1, SOX5, AK4, TEX264, CXCL16, NOSIP, ZMYND15, CLASP1, C1orf122, TDP2, GOT2, FTH1, FA2H, GOLT1A, IDH3B, OST4, MT1E, BTG1, FAU, CSTPP1, STAT1, OXA1L, DAZAP2, SUPT7L, SNRPF, ANAPC15, CPM, ECHS1, NT5C, TRIM3, GLUD1, NDUFB9, GPC5, UQCRB, BICC1, FAAP20, TUBB2A, BAAT, AKR1A1, HSP90AA1, SMIM26, TMEM205, AKR1C4, FKBP11, MTA3, DPM3, SLC17A5, DEPDC1B, PFN2, SKIC8, PIAS2, LEAP2, ANAPC13, TIMM17B, PHKA2, PRELID2, REX1BD, KLKB1, PCBP2, RAC1, VAMP5, TMEM131L, SUCLG2, HMGN1, POLR2F, TAGLN2, GATA4, FAM32A, EIF4EBP3, TLN2, LYPLA1, NME2, SFT2D1, LASP1NB, RIMS2, COMT, RPS14, NT5C3B, APOM, CARHSP1, MICOS13, FKBP3, MVK, ADH1A, DEXI, COMMD3, MYO16, WSB1, POLD4, NPW, TMED3, ERG28, TMEM256, BCL6, NOP53, LHPP, BLOC1S4, TAF10, DPP7, EIF4A2, CGREF1, MRPL20, NINJ1, RPL26L1, ZYG11A, AGR2, STMP1, HSD17B14, OGG1, SAA2, BCL2L14, RPS8, BDH2, SLC25A30, LDB2, PTGER2, NDUFB7, FBXO8, IMPA2, GRAMD2B, MT-CYB, SP100, COX6A1, ABRACL, MRPL45, PMM1, MRPS18C, UQCR11, ASPH, RHOC, ITIH2, APOC2, AKR1B1, BCAP31, NDUFAF2, IMP3, MRPL48, CETN2, PPIB, PPP1R3C, UPF3A, UQCC3, PA2G4, FBLIM1, CHURC1, NDUFA10, AKR1C3, RPL35A, ELOC, TMEM120A, PALMD, DUSP1, CREB3, MCTP2, HEBP2, CCNQ, TSPAN13, UNC45A, RPL39, HDHD3, CANX, ZDHHC14, PHAX, CALM2, SLC50A1, MLLT3, HSD17B13, CTSA, ESD, CYBA, NRXN3, RALGAPA2, KDELR1, CYC1, SLC7A7, MED11, TMBIM4, MAB21L4, HPGD, SERP1, CNPY2, KCNJ3, COPS5, TSLIG1, BST1, LAD1, C1S, C1orf116, KLHL23, KDM3A, VCF2, PLPPR1, SLC35F1, RNF7, MXRA7, UQCC5, RASGEF1A, TRMT10C, VPS29, CXCL6, RNF13, TMEM134, LIME1, RPL8, DNAJC21, CNBP, N4BP2, ZMAT5, APOE, MYLK, RPL32, RPL28, CEBPG, FKBP2, ARPC5, CMC2, PCOLCE, RGS10, NDUFA5, MRPL46, UQCR10, VDAC1, PNPLA2, PARL, CCT2, EYA4, TSPO, NUPR1, GPX3, DNM1, CMAS, RGCC, TXN, NRN1, XBP1, TLE4, ITGAV, CCDC69, CHMP2B, RHOBTB2, CMIP, SF3B5, COTL1, CCDC3, LARP6, KGD4, PSMG4, ZRANB2, DYNC2I2, SLC25A10, UQCRH, GRIA3, ACP5, LACTB, CCS, TCF4, SERBP1, BCAT2, POLE4, TOMM20, NHSL1, TAF12, GDI2, GXYLT2, TMT1B, GOLGA8B, MANF, NDUFA3, MYOM1, TRIAP1, ORMDL2, POLD2, ADAM9, PERP, KDM6A, TMEM230, KRTCAP2, ERH, THADA, EIF3H, ANTKMT, DHRS4L2, S100A11, CIB1, MRPL2, COA6, PRAP1, DDIT3, RBM8A, HEATR5B, RAC3, ALG3, IL32, TOB2, HADH, ATP5PO, PFDN4, FCGRT, PMF1, LSM6, RPL26, CHMP4B, SHROOM3, SLC25A16, LMNA, SRP14, CYP1A1, GSTZ1, TNNI2, MRPL28, AP1S2, ALDH6A1, ZNHIT3, PLCE1, VAMP3, TTC39C, STRADB, RPS16, KLHL2, CLTA, ZFAND2B, ATP6V0E1, DGUOK, RAB2A, COL5A2, S100A16, NPM3, S100A4, ABCA1, RNF167, TNFAIP3, TMEM106C, COL4A1, SMIM1, S100A10, RPL13, INSIG1, BDH1, ALPK2, RPS3, TMED10, RAB4A, FAM110B, MRPS12, CISD1, MPST, UBL3, WASF3, LYSET, SERPINA3, SERPINF2, ZNF682, COXFA4, FOSB, MTMR7, PHB1, PTPN6, TPT1, GRN, MT2A, ISG15, DMAC2L, H1-2, KLB, SLC33A2, ISCA2, SNRPB2, SPP1, PSAP, ATP5IF1, DNAJA1, PSME1, MIEN1, DARS1, ATRAID, SMS, SCCPDH, KAT2A, ZNF844, ZSWIM7, ZNF706, HCFC1R1, PFDN1, RPH3AL, GALNT1, SCAND1, GTF2IRD1, MT-CO1, CHSY3, GNAI2, RPL27A, CPB2, ALDH1A2, MT-CO3, RPL37, NDUFA9, SMIM15, TMEM147, SRGAP2, FER1L6, SMIM20, COX11, TRAPPC3, CCND1, GTF2H5, SPSB2, MAL2, SNX6, DESI1, YTHDF2, GPC3, SLC25A11, DDRGK1, FBXL7, SH2D4A, TMEM126B, HSD17B8, HSD17B7, DPP4, COX6B1, LAPTM4A, SURF1, SNX22, CHCHD2, COPZ1, MID1, CALD1, PPL, POLR2I, NDUFAF8, ENOX1, GGH, DERA, SORBS1, APOA1, CRYL1, MYO1B, PEX10, GRK5, TMEM181, SLC23A1, MRPS35, THOP1, CDC42EP2, ATAD2B, SELENOK, SESN1, CRAT, DOK6, CEP126, UFD1, SSR2, VEGFA, GREB1, HSPA8, TPRKB, IGF2BP1, CERS6, SLC39A3, ROR2, TOMM22, DNAJC30, EPB41L4A, CNIH1, ARRB2, KANSL1L, MGAT5, IFT25, MRPS21, HRG, EBP, CZIB, FUT8, SRPX, NELFE, WDR45, PSCA, STK39, RPS27A, TTPA, PSTK, TOLLIP, MPG, PSTPIP2, POLDIP2, NID1, COASY, NIT2, PDAP1, PABPC1, RABIF, TRPC6, NBL1, MYL12B, MGST1, SIAH1, LIN7A, CYP4F3, TCEA3, MYG1, ZBTB16, PTPN3, CYP1A2, OCIAD1, HSD17B6, ECSIT, RBPJ, CHRDL2, LSM4, NSDHL, MBD5, TIMCC, PARP8, CCDC85B, TFR2, DPY30, MACROD1, NEDD9, ASS1, EIF3J, MAP4K3, DSP, TPST1, GLRX, ENY2, HPN, ELOVL5, RDX, EREG, LSAMP, NBDY, NME4, KRT8, CAST, VMA12, GSTP1, GLDC, ACY1, TCEA1, SLC25A5, GLMP, CPE, SERTAD2, TRIM24, SOS1, EIF3K, H2AJ, BOLA1, CYB561D2, AP2S1, RPS7, GAREM1, HIGD1A, SSR1, SMIM30, NOL10, DUSP16, KCNJ16, SLC43A1, TLE1, SMAP1, ELOF1, CNN3, NDUFC2, HOPX, PLEKHH1, SLC39A4, NDUFS2, ALDH3A1, ZNF433, HPS1, PLA2G2A, PXMP2, EIF2AK3, CCDC50, DOCK8, COL6A2, TAF11, TMEM179B, SLC25A1, CKLF, SNRPB, SF3B6, MYBPC1, PPA1, ATOH8, RASSF3, TMEM98, WDR83OS, CYP3A4, SNX5, COX16, TUBB4B, PSMB5, GJB1, APOC1, GRTP1, ATP5MK, TAF9, TTN, ANAPC16, SPOCK2, MRPS18A, MERTK, PRDX5, RPL7, AKR7A2, PRMT1, BCKDK, XPO1, C8G, SPRED2, LRRC23, FAM114A1, TUSC3, COG3, PRSS3, DSTN, LARGE1, CMPK1, PRDX2, MPDU1, SS18L2, DMAC1, FGFR4, TPI1, SUB1, OAZ1, GADD45GIP1, BCL7C, NOSTRIN, SLC39A1, AMBRA1, GC, SUMO3, COX8A, OSBPL3, SNAPC5, SPTLC3, SCP2, SCNN1A, ARID1B, PALM, RPS2, GTF3C2, CCDC68, IER2, ABCG1, FADS1, MRPL21, MRPL57, C14orf119, EEF2, HMGCS2, MLX, NDUFAB1, WIPF1, UBE2D2, UNC5CL, ATF7IP2, ANKZF1, EIF3D, PPIP5K2, PGP, CISD2, VSIG1, KCTD8, TBCB, EIF3L, SUMO2, SNRPC, PIN4, CFB, PARD3B, DNAJC15, JOSD2, ILF2, CDC42, C12orf57, ZNF804A, HIF3A, ZNF254, MCTP1, RRAGD, DENND10, ATP6V0B, HAO1, SDF2L1, ATP5PB, UGDH, TPM1, AIMP1, METTL23, SLC16A9, OAT, IDH3G, NME1, BIRC6, MYDGF, RAI14, MT-ND2, MAMDC4, CLIC1, RBP4, G0S2, COX4I1, PRADC1, C1orf21, CSF1, SLCO2A1, FLVCR2, OXR1, NUTF2, MYL9, D2HGDH, SYT17, RPS28, MRPS33, FUNDC2, ATP5MC1, TXNL4A, NDUFS5, METTL26, LTBR, NUCB2, EIF2A, CDH4, PPARA, TOMM5, CUTA, MTX1, ZNF593, RPL17, RPLP2, MRPS10, CYP2C19, TIMM9, SHMT1, KBTBD12, TECR, PYURF, LYRM2, ERO1B, CFAP57, MRPL16, ITM2B, SLC16A10, BRI3, TMEM14B, AGMAT, LRRC17, HES1, EMP3, SELENOW, CACNB2, PARP1, CLSTN3, ANXA13, RPN2, UQCRFS1, MASP1, MRPS23, YY1, LSM2, MPLKIP, NDUFV2, PSMB7, PHYH, PLEKHJ1, NOL7, FKBP8, SNRPD3, FHIP1A, COX5B, ALKBH7, POLR2C, RDH5, LSM1, CDK14, LRP5, ACSL3, KCNMA1, PNKD, DAP, CTSS, HMGCL, RAB11A, H2AZ2, RPS26, SMIM12, CHMP5, ST3GAL1, PTPRN2, EFHD2, TRPS1, CFDP1, RAD51B, MT-ATP6, RPS27L, GCAT, BORCS7, APOLD1, KLHL5, NACA, HOXB7
